Paper: PMC12229314
Source: Rummagene, which extracts columns of genes from supplementary tables. Genes are given as human symbols even where the study used another organism, and not in the table's order.

Column: 41419_2025_7813_MOESM2_ESM.docx-0-BRF2
Genes (7): BAX BCL2 CYC1 NDUFA10 PINK1 SLC8A3 TIMM23
